Paper: PMC12197995 (part 1 of 2)
Source: Rummagene, which extracts columns of genes from supplementary tables. Genes are given as human symbols even where the study used another organism, and not in the table's order.

Column: mmc2.xlsx-Table_S8-Supplementary_Table_S8_Bulk_differential_expression_analysis
Genes (255): BARX2, APOBEC3C, CDHR3, MAP3K19, DNAAF8, MS4A4A, CASP4, BTN2A2, RBM43, CMTM7, EMP1, YPEL2, SFRP4, IRX1, RSPH10B, ST6GALNAC2, MAP3K8, TTC29, CTSS, TM4SF18, CATIP, LILRA4, DRC3, TUBA4B, HSPA6, TRIM22, CASP1, DCDC2, WDR49, NLRP2, MMP2, PARP9, CFI, CCDC170, MDFIC, SYCE3, STOML3, ADAMTS9, CFAP161, FBP1, FOXJ1, MYOF, TRIM38, CD36, TGFBR3, H2BC11, FERMT3, CXCL1, DTHD1, SLC16A4, CFAP126, PCDHAC2, PMAIP1, MT1A, MMP14, IQGAP2, SERPINA1, AMH, KCNE4, CIMIP2B, ICAM1, LPAR4, CARD16, BCL2L12, COL8A1, ARMC3, OR2W3, DNAI1, C2CD4B, FPR1, SPINK8, TNFRSF12A, SERPINE1, PLAUR, VWA3B, TASL, ANGPT1, TEX9, FXYD3, NPPA, GLIS3, OSMR, EPCIP, TYMP, RASSF9, CFAP157, CLEC2B, SPAG8, TMEM106A, IRF6, ETV4, DNAAF3, G0S2, ITGA2, LRRC74B, CFLAR, DYNLT5, GLB1L2, ALOX5AP, WDR38, DDX60, B4GALT1, CFAP144, CREB3L4, ROPN1L, BCL6B, RIBC1, MATN3, IRX3, PTGES3L-AARSD1, SLC47A2, CFB, SLC2A10, DRC10, SCIN, C7orf57, PGM5, CDKN1A, C10orf105, ACSL5, LRRC70, SUZ12, SOCS3, ZNF217, RASSF10, P2RX2, CD93, SLC27A6, FAM167B, SERPINA3, IFI30, CCDC39, SPHK1, PRRG4, PROCR, DRC7, PTGS2, ADRB2, PRDM16, GRAMD2A, RNASE4, LRRC46, FKBP1C, LRRC71, RHOXF1, GBP2, CIBAR2, IL32, PLA1A, FCGR2A, LEAP2, CTBS, ITPRIP, DYNLRB2, MS4A6A, IL3RA, PPP1R42, ABCC4, TEKT4, TNFRSF10D, CFAP299, CFAP251, SERPINH1, MEX3A, C21orf58, GEM, CD44, ZMYND10, HOATZ, ANG, CFAP300, CD109, C14orf180, FAM81B, IL4R, ADGRF5, TSPAN6, AFF3, TGIF1, ITGA5, LATS2, RBPMS, CCNA2, CIMAP3, TNNT2, ZNF707, CNMD, GPNMB, IRF1, ABHD3, TEKT1, CXCL11, ALDH1A2, ABI3BP, ODAD2, TNFRSF19, RAB27A, PDLIM1, FAM216B, SPATA17, TNFRSF11B, ICOSLG, CP, C11orf16, CFAP107, PTPRC, CCDC17, RSPH4A, ANXA1, TENT5A, PLA2G4A, KDM8, LCP1, NXNL2, NPAS4, CFAP100, CFAP45, ABI3, ACAP1, MYO5C, STARD8, TNFRSF10B, CCDC160, DNAI4, CFAP96, GALNT4, AKNA, FOXF1, CRIP1, DLL4, NEK5, CLDN3, PLBD1, CIMAP1B, C5AR1, HHEX, CFAP77, DNAI2, NFATC2, TGM2, ECM2, HERC5, CCDC81, TLR7, CSKMT, CIDEB, P3H2, RELL1, TRIM39-RPP21, MLKL, RIBC2, SPAG6, KIAA0040, ROR2, ZNF383

Column: mmc2.xlsx-Table_S8-Unnamed_7
Genes (54): PDCD6IP, ZNF8, PCDHGA9, DACH1, OTX2, LATS2, JAK2, TNFAIP6, STBD1, BHLHA15, P2RX2, GPD2, ALDH1A3, PCDH20, TUBA3D, ISLR2, USP31, HIPK3, GPRASP2, PLBD1, OCRL, HDAC9, ZNF300, SLC16A6, WNT2, FLRT3, ZSCAN31, PYROXD1, ACADSB, NPHP3, PTGFR, LPL, SIAE, GALNT12, RELL1, HTR2C, CYP4F3, KANK4, COL8A2, CRISPLD2, DSCC1, SMIM1, NPY2R, SLC16A7, SFRP5, KSR1, ZNF180, SV2C, EPCIP, GPNMB, SMIM3, TRIM59, MKX, CYP7B1

Column: mmc2.xlsx-Table_S8-Unnamed_14
Genes (193): TMEM132D, PROCR, CACNA1G, AFF3, GPD2, EPHB2, CHRM4, DDX20, DNAI1, BMP8A, CFAP144, SMIM43, CCNI2, ISLR2, DZIP1L, DYNLT5, SLC16A7, CREB3L4, ZNF223, CASTOR2, NRXN3, SLC47A2, SYCE3, CFAP45, IRX3, DTHD1, OR2L13, KCNH1, TMEM106A, SYN2, NPY2R, COL26A1, RGS6, TRHDE, GPR12, CARD16, GDPD2, CIBAR2, ELAPOR1, TTC39C, CCDC33, DNAI2, CLEC2B, TGIF1, CDH9, PCDHAC1, PPP1R42, FLRT3, PDE4D, TASL, HMGCR, STOML3, HOOK1, ECSCR, RAB6C, G0S2, AVL9, C5AR1, TEKT1, RHOXF1, ALDH1A2, SAMD12, FHL2, CFAP299, IRX1, FRMPD4, ACAP1, CD109, MRTFB, HSPA6, CNNM2, CFAP126, CALB1, S100A8, PIRT, EPHA10, PDP1, THEMIS, VWA7, APOL1, CFAP300, HOATZ, TRDN, ZNF180, TUBA4B, TNNT2, RESP18, PKIB, NLRP2, NOS2, MPP7, OTOF, TM4SF18, RASSF10, NWD2, SMIM17, GPR61, ATP9A, NOCT, RIBC2, PTH2R, OTOS, USP31, LRRC71, HEPH, CRIP1, ADAMTS18, CXCL11, CP, ODAD2, FKBP1C, OXTR, ZNF707, CFAP43, EFCAB12, NEDD4L, DNAAF8, CD93, RDH12, SDR42E2, NPY1R, LPL, FAM167B, ZBTB9, CCDC39, CCDC170, REM2, RASGRF1, IQGAP2, BCL6B, NXPH2, DACH1, TENT5A, OR2W3, SPINK8, CASP4, CFAP77, PRR16, NUTM2E, IL3RA, ANXA1, DRC3, SIAH3, TMEM268, TNFRSF10D, TRAPPC13, MS4A4A, CIMAP1B, SUSD1, MTUS2, KIAA0513, LRRC70, DGKQ, KLHL11, PLCXD2, PEDS1-UBE2V1, KDM8, STYK1, NEK5, ANKRD23, GPRASP2, CCDC175, DNAAF3, WDR49, SYCE1, EFNA4, SIX5, CCNA2, MAPK13, RSPH10B, WNT2, CRYBB2, ASB4, ICAM1, SERPINH1, VWA3B, RIBC1, KCNS2, WDR38, GRAMD1B, TNFRSF11B, ZMYND10, PTGES3L-AARSD1, C10orf105, PKD2L1, SPAG17, FBLN7, FOXJ1, ULK4, DYNLRB2, RAB6D, ERFE, XKR7

Column: mmc2.xlsx-Table_S9-Supplementary_Table_S9_D-S_vs_C_differential_expression_analysis_across_the_cell_types
Genes (445): CLEC2B, CENPC, F2R, CATIP, NKX2-8, STARD8, FAM81B, KCNJ16, TMEM220, LRRIQ1, PCDHGA5, CDKL3, REST, CNTLN, COL8A1, MEX3A, ZBTB8A, CXCL1, TTC29, ATP10A, TRAF3IP2, A2ML1, TCF19, CDKN2C, FGD6, CFAP45, CFAP107, CFAP157, AGBL2, CFI, NBEAL2, IRF5, BLM, IRF8, MRE11, NXT2, DTHD1, KIF27, FEV, PGF, CHD1, C7orf57, EXPH5, TTPA, LTF, WDR93, CREB3L4, ANGPT1, TEX26, XIAP, ZBTB38, AMT, MGARP, MDFIC, GGACT, JAG2, SMC5, POLD3, STEAP1B, FAM111A, FHAD1, SPATS1, HEATR5A, SH2D4A, FAM216B, PHACTR2, ACAP1, RASSF9, GBP1, POLK, OCA2, PDLIM3, NOS3, CHODL, CCDC160, ADAMTS9, CCDC121, COL12A1, S1PR2, IMPA2, SERPINA3, KIF25, LRRC74B, DNAAF3, TNFRSF6B, DACH1, ZNF383, ST8SIA2, SP100, STC1, HYAL1, PPP1R3G, ZNF223, PKN3, EPCIP, ISM1, ALDH1A2, S100PBP, HPDL, LRRC34, FAM110D, JMJD7, DNAAF6, SIAE, PKIB, CCDC170, CXCL5, CFAP299, SIX5, PIRT, GBP3, CCDC60, ACSM5, POLA1, DFFB, WRN, BCL3, CENPL, CES1, ZNF41, SPEF2, LRRCC1, GLI3, SYNC, IFIH1, ZNF423, PAWR, PCBD2, SOX3, CXCL8, IL4R, TNFRSF12A, NFATC2, LRRC46, DMKN, FERMT1, STK33, CFAP43, TRDN, CKLF-CMTM1, HEBP2, MYOZ1, ZBED6, PDZRN4, RPGR, ZNF737, ACTG2, HEY2, HMX1, CD300A, DNAH12, ASB4, CASP8AP2, TMC4, PLA2G4B, CASP7, BRWD3, GPATCH2, H1-4, NXPH2, SYCE3, ODAD1, SPAG6, TEKT4, STK38L, ITPR2, VAV1, PTGES3L-AARSD1, FOXJ1, WNT10A, RIBC1, ACOX2, PCDHGA11, CCDC171, NAV2, WDR38, EFHC2, MC4R, GIMAP5, EMILIN3, PALLD, CALCRL, FLT3LG, ROR2, CD109, NR0B1, PLEKHH2, METTL15, ZSCAN31, C9orf50, CD36, PDE4D, NCKAP5, KIAA2012, TUBA4B, FLACC1, DSP, ADORA2A, CCDC110, SULT1C4, PCDHGA10, MEPE, CCDC39, DCLK3, EFCAB11, CIMIP2B, RGS9, APOA1, ANXA3, PRKD3, LRRC70, TRIM38, MYL3, C22orf15, NME6, POSTN, SNTB1, YAP1, AQP5, RASAL3, TEX9, IL20RA, ARHGAP42, ORAI3, MYH15, CMYA5, HEYL, TMSB15A, ZNF239, IRF1, NEK11, CIP2A, DOCK6, MEF2B, C19orf38, ENDOU, SPAG17, VTN, LAMA4, SERPIND1, PRR5L, COX6A2, CD40, LDLRAD2, SPMIP4, TRH, PTGS2, CEP112, DNAI3, TGIF1, MAP3K19, OSMR, CLHC1, NUTM2E, TAL1, DHX35, GBP2, SLC47A2, FZD6, ANKRD62, CCNI2, DYNLT4, PCDHA13, CFAP73, ZNF213, BTN3A1, HBZ, ZNF501, AOAH, ACSS3, SYTL4, A4GALT, PDLIM2, NHEJ1, CSRP2, FABP4, TRIM39-RPP21, KCNE4, MYOM1, PGAM4, CASTOR2, TREX2, CCDC175, CXCL11, MYOT, SCGB2A1, SLC24A1, CKMT2, CCDC191, KIAA0040, TMEM132E, STOML3, SOX7, ANKRD30B, RHOD, POP1, SOX6, TNFSF12-TNFSF13, CIBAR2, NHLRC4, CLIC3, C11orf16, TMC8, ATAD2B, C10orf105, PRKCH, SOCS3, CT45A1, OR2W3, CCDC18, AZGP1, SLC25A53, ABCC9, NCF2, CASQ2, TGIF2, NBPF8, PPIC, ZCWPW2, NBPF10, DNAI2, RAD51AP1, SEMA3F, CFAP77, GPAT2, APOL3, DPY19L3, GRTP1, TMEM139, FAM47E-STBD1, DOK3, LHFPL5, FGF18, CFAP58, ODAD2, WNT5B, C1orf87, ABHD5, TEAD2, METTL8, PTPN21, C16orf46, NMU, RASSF10, PYROXD1, CFAP65, DND1, WWTR1, DRC3, ARSJ, CCDC15, FMOD, ST6GALNAC2, PEDS1-UBE2V1, RGS22, WDR49, CDHR4, TP53I3, IL6R, ANG, KIF7, ECEL1, GEM, ACSF2, BARD1, LRTOMT, PDGFC, SPINK8, RAI14, SCT, KCTD14, CFAP300, NBPF20, AKR1C2, SMTN, TRIM39, CCL5, VWA3B, CSKMT, ZNF559, HSPA6, PPP1R42, HOATZ, HSPG2, CFAP161, CCDC154, SMAD2, ATP2A3, TENT5A, FRMD6, HYDIN, C2CD4B, FSIP1, RIBC2, TNFRSF11B, ALDH1A3, AMH, C6orf118, CCDC163, ARPIN-AP3S2, PMAIP1, PGCKA1, IRAK2, ATP4B, TEKTIP1, DNAI1, CFAP126, PARD3B, BARX2, PRX, MYLK3, COBLL1, SERPINI2, IL18BP, RBM43, KIF6, CFAP100, CIMAP1B, LRRC71, ALG11, H2BC11, DRC8, ADGB, NXNL1, IRX1, STXBP2, XPNPEP3, ZBBX, ISY1-RAB43, FAAP24, KATNAL2, ATP11A, CDK3, FXYD3, IRX3, SYT14, NEK5, CHI3L2, CLDN1, AK9, KIF26B, LAMA5, PARP9, ARMC3, TSPAN12

Column: mmc2.xlsx-Table_S9-Unnamed_7
Genes (143): CFAP77, TEKT1, C22orf15, CLDN2, ARMC3, CFAP161, CCDC33, TTC29, EFCAB12, PCDHA11, CIBAR2, AGBL2, FPR1, CFAP107, PZP, OTX2, FOXF1, PLBD1, SCIN, CFB, F5, SDR42E2, C5AR1, TMC4, CIMIP2C, ODAD2, TNFSF12-TNFSF13, CD93, RIBC1, CATIP, ATP4B, CD36, LRRC71, SERPINA3, S100A12, TRIM39-RPP21, CCDC17, FABP4, RASSF10, DNAAF6, DRC7, LYZ, PTPRC, COL8A1, C2CD4B, DLEC1, HSPA6, CXCL2, LILRA4, SPATS1, EMP1, PEDS1-UBE2V1, LRRC70, PLA1A, CFAP100, CXCL10, CDHR4, MS4A6A, FAM216B, MYLK3, CASP4, CXCL11, ICAM1, CCNA2, EPCIP, CCDC81, CXCL1, RASSF9, MS4A4A, CLDN3, STOML3, C14orf180, OXT, PTGES3L-AARSD1, FAM81B, CXCL8, CIMIP1, C7orf57, CD109, CFAP58, MARCO, ABI3BP, DNAI2, VSIG8, CCDC60, SLC27A6, CFAP65, TNFRSF11B, SCGB2A1, FCGR2A, IFI30, SPAG6, TEKT4, SPINK8, C11orf16, HOATZ, SLC16A12, PLA2G4A, CASP1, SERPINH1, DTHD1, DNAAF3, PTPRCAP, LRRC46, SERPINA1, MAP3K19, IRF6, RNASE2, DNAJB13, CP, CD164L2, CTAG2, FCGBP, TUBA4B, SOCS3, CFAP157, ST6GALNAC2, C1orf87, TMEM190, WDR38, LRRC74B, BARX2, RSPH10B, TNFRSF6B, DYNLT4, SERPINE1, DNAAF8, RIBC2, SLC47A2, WDR93, YPEL2, MLKL, CFAP300, BCL6B, CES1, LDLRAD2, ROR2, ODAD1, CFAP299, VWA3B, CNGA4, PRLR, TNFRSF10D

Column: mmc2.xlsx-Table_S9-Unnamed_21
Genes (9): ATP11A, CASP2, ENDOU, RAB27A, TIMELESS, IL4R, PPARGC1B, ADGRF5, ZGRF1

Column: mmc2.xlsx-Table_S9-Unnamed_28
Genes (144): TNFRSF11B, SDR42E2, C22orf15, DNAJB13, CD36, SPINK8, CD109, S100A12, IRF6, SERPINE1, ROR2, CATIP, C2CD4B, YPEL2, CASP1, CIMIP2C, SPATS1, CCDC33, DNAAF3, CFAP100, TMC4, CIBAR2, HOATZ, CASP4, CTAG2, BARX2, VWA3B, OTX2, TEKT4, C11orf16, C14orf180, FAM81B, CFAP65, WDR38, VSIG8, DNAI2, SERPINA1, TNFSF12-TNFSF13, EMP1, ST6GALNAC2, MARCO, CDHR4, ODAD2, SERPINA3, PTGES3L-AARSD1, RNASE2, CFB, RIBC2, OXT, CD164L2, SCGB2A1, HSPA6, FABP4, CCDC60, LRRC71, SOCS3, CFAP299, PRLR, MYLK3, TEKT1, MAP3K19, C7orf57, DNAAF6, RASSF9, TUBA4B, CCNA2, PLA1A, PLBD1, CLDN2, CNGA4, CIMIP1, PCDHA11, LILRA4, BCL6B, CXCL8, CP, EFCAB12, LRRC74B, RSPH10B, EPCIP, CXCL10, CFAP77, CD93, PLA2G4A, SPAG6, TMEM190, PTPRCAP, AGBL2, SLC16A12, DYNLT4, ARMC3, DNAAF8, CFAP161, TNFRSF6B, MS4A6A, DRC7, TRIM39-RPP21, ABI3BP, PEDS1-UBE2V1, SERPINH1, COL8A1, TTC29, C5AR1, LRRC46, STOML3, CXCL2, FOXF1, MS4A4A, DLEC1, CFAP157, FPR1, ATP4B, CFAP58, MLKL, ICAM1, CXCL1, LYZ, FAM216B, CFAP300, RASSF10, SCIN, CFAP107, LDLRAD2, PZP, LRRC70, SLC47A2, SLC27A6, DTHD1, CES1, FCGBP, CCDC81, CXCL11, FCGR2A, RIBC1, F5, TNFRSF10D, WDR93, CCDC17, DNAI1, CLDN3, IFI30, C1orf87, PTPRC, ODAD1

Column: mmc2.xlsx-Table_S11-Supplementary_Table_S11_D_S_vs_C_differential_expression_analysis_across_the_cell_types
Genes (559): ST8SIA2, HSD17B3, CCDC160, APOL3, OAS2, ELF1, ACSL5, LTBR, TTC34, DDB2, MRGPRF, TIFA, NBPF20, PLN, ODAD2, SYTL1, LRTOMT, TLR7, FCGR1A, WNT10A, DDIT4L, CD37, GGACT, ZNF253, FGR, CDA, PRX, HSPG2, PZP, IQGAP2, PTH2R, ACP7, ZCCHC9, PIEZO1, NFAT5, TIPE2, NCF2, SRARP, PNPLA3, HLA-DQA1, FPR1, INPP5D, ACOX2, CPAMD8, ADAMTS9, DND1, TLR10, CEP164, NPIPB3, MATN3, MAP3K8, TNFRSF4, GRAP, SCN9A, DBX2, TMSB15A, CNN2, LMCD1, CCDC154, PGCKA1, SOX7, ZGRF1, SH3TC2, FXYD3, UPP2, H6PD, TGIF2, FOXC1, ZMYND15, ITIH5, ABCA9, OMD, CXCL1, LSP1, ALMS1, FXYD5, CCDC180, ALOX5, IL4R, EMCN, RUFY4, SLC26A6, PDGFC, ZNF563, ATP11A, SLC52A3, SAMD4A, DMRT2, SMAD6, TCIRG1, ZBTB38, PLD4, PALM2AKAP2, KCNK6, SLC60A2, CCL19, APOBR, ENOSF1, PDLIM3, NR0B1, ADAMTS18, LYZ, CCDC17, MYLK3, PTPRB, CASP2, MRAP, SERPINA1, MS4A7, DOCK6, FCHSD1, GRM4, PARVG, CTSS, ANXA3, GBP3, APOC2, NPIPB6, ARHGAP45, ADAP2, ITGAX, TRIM38, IL18BP, GNLY, CCR1, PTGS2, ADAM33, SLC6A13, RNF213, DNAH17, SIAE, POLN, STH, LAIR1, YBX3, NCF4, NEK3, POU5F2, GJB2, GJA4, SLC22A6, TMIGD2, SKAP1, MPHOSPH9, EMP2, ARHGAP30, TMEM190, PRRG4, NBPF11, NKG7, HSPB7, ZNF501, CRAMP1, IRF5, ZNF431, ENTPD1, DLL4, PABPC1L, TEX26, PGM5, LILRB4, RHOD, NIBAN1, PRKD3, TIMELESS, CLCN2, NFASC, GGT5, MYO15B, PIEZO2, BRCA1, NKX2-8, SOX3, FAAP24, FERMT3, NFATC2, SASH3, TSPAN8, HPDL, HPGDS, TINAGL1, CDRT4, MFNG, RHBDF2, TMC8, ACSS3, MLKL, ISM1, RBAK, STAB1, SULT1A3, GALNT13, LAMA2, BLNK, CES1, SP110, PGGHG, AQP5, EFHC2, BCL2L12, ADCY7, NXNL2, PCSK7, PLVAP, ZNF497, GPR183, DACH1, XAF1, ST6GALNAC1, CRISPLD2, LAT2, PTPRCAP, TLCD2, TBXAS1, MPEG1, ERAP2, IGSF6, BCL6B, CNKSR3, MYO19, SOCS2, STC2, PTPN6, DRC12, GIMAP5, C6orf118, MED12L, ATP10A, NPIPB11, CSF3R, SNAI1, CYTL1, KDR, TASL, TCF15, FGL2, NBPF8, PRKCH, AGER, LOXL3, PTPRC, FHL5, CD93, MILR1, LRRC63, SHROOM4, TTLL9, CD300A, C3AR1, PTAFR, SNCAIP, LPAR2, C22orf15, CEACAM19, SRPK3, SYNE3, FCGBP, NCKAP1L, HCK, SPINK8, ATAD2B, ITIH2, TAL1, FAM47E-STBD1, COX4I2, KRT81, RGR, CCDC15, C19orf33, DAPK2, CSF2RA, THEMIS, DZIP1L, SVIL, TNFRSF12A, CIMIP2C, SLC16A3, PYROXD1, KANK4, SLC24A1, MNDA, TMEM273, C1orf162, ADRB2, EBLN2, SLC15A3, TEP1, KLF4, ERG, CFH, TMEM156, LRRC32, MAFF, NBPF12, ATAD3C, TSPAN12, DYNLT4, LDLR, ITPRIP, HSD17B1, CEMIP, MMP2, FLI1, TRDN, ACTG2, NID1, NKD1, GRTP1, ITGB2, NEK8, ITIH4, SERPINE1, ATP10B, CFLAR, ARHGAP42, ARSI, CCDC175, HYDIN, STXBP2, IBSP, RDH10, TNFRSF13C, HIPK3, TNFRSF1B, ICAM1, MYO5C, HLA-DOA, FHAD1, CXCL11, CD53, KIF25, FAM167B, RASAL3, LILRA4, MUC20, PRIMA1, S100PBP, MMAA, TBX2, LPAR5, PRRX1, IL3RA, GIMAP1, KIF26B, HEBP2, MGARP, LCP1, NGFR, A2ML1, ABCC9, PHKA1, CASP1, MS4A4A, SLC43A1, ITGAM, NAV2, SP100, CFB, STK3, PTGDR2, ATM, PRR5L, LAT, SMTN, AMT, GDPD3, SCIN, SYTL3, EXPH5, ZNF493, IMPA2, ZNF268, WBP2NL, IFI30, PKN3, NOS3, NANOS1, SLPI, PLK3, KEL, MDFIC, EBI3, CRYBB2, SMIM5, ROR2, FOXF1, BIN2, ZNF423, B4GALT1, ARAP3, NTN5, OSMR, KCNE4, IP6K3, LY6G5B, AOC3, TEAD3, ZNF234, EHHADH, ROBO4, ITGA5, DNAJC22, CHODL, CENPL, ANGPT2, C19orf38, IRF8, SLC38A11, TCP11L2, DIPK2B, HK2, ZFHX3, PRAM1, ZNF778, CYP4F3, IL32, HAVCR2, LRAT, WDR49, CLDN1, IGF2, LGALS9, CCDC171, TNFRSF10D, COL1A2, CGN, HBG1, CASP4, CD86, SAP25, SDIM1, MYO1F, PPP1R13L, MECOM, TMEM106A, SYK, LLGL2, RTTN, EBF1, PLEKHH2, IL18, OSCAR, VSIG4, CFAP91, PLAUR, PGF, C22orf31, CMKLR1, HMSD, NOSTRIN, TMEM220, NCF1, COL7A1, ADGRL4, CNTRL, ZSCAN31, FAM178B, FOXS1, NEXN, CKMT2, FEV, IRF1, CLEC4A, HSPA6, CYTH4, CFAP58, KANK2, CARD11, GUCA1C, ECSCR, ITGA2, WWC2, SCT, RNASE2, FTCD, BTBD16, THAP6, LDLRAP1, TRAF3IP2, SLC25A53, MS4A6A, STK17B, SAMSN1, FMOD, VWCE, APOA1, ACAP1, PPP1R3G, COL8A2, SLC1A5, ADAMTS14, MAP1LC3B2, ARPIN-AP3S2, ANGPT1, DNAH12, GATA2, AP1S3, STAC3, TTC31, MKRN3, SAPCD1, SNRK, UNC13D, ENDOU, PCDHAC1, SIGLEC8, OGN, TLR2, CCL3, CECR2, CCDC142, THSD4, ABI3, POU2F2, TMEM204, STK38L, TCEA3, RNF122, NBPF10, HYAL1, ARID3A, PTPRH, POLK, MAP7D3, IL20RA, GALNT6, TEX9, LILRB1, CMTM7, KIF7, CD84, NXT2, ALDH1A3, SELL, SACS, TP53I3, RBPMS, CLEC9A, H2BC11, AGO3, CNKSR1, DEF6, GPR4, FCGR2A, AOAH, NFKBID, GIPR, RGL3, APOBEC3C, ASB4, COL8A1, EPCIP, SIGLEC10, TNFSF12-TNFSF13, C5AR1, CXCL8, STARD9, COL27A1, LRP2

Column: mmc2.xlsx-Table_S11-Unnamed_21
Genes (244): ISM1, SYN3, MNMIP1, GPR183, MED12L, CARD11, TRIM54, TMEM156, RASAL3, FPR1, CCDC180, TUBA3D, STC2, ZNF662, HAPLN1, HMSD, THAP6, SLIT2, MS4A4A, SLC16A6, TMEM255B, NCF2, IRF8, TNFRSF10D, GIPR, VAV1, PTGER3, ITGA2, PCDHGA3, LAT, FCGR2A, ALOX5, MYO1F, HLA-DOA, SUCO, NDNF, LILRB4, NCKAP1L, LAIR1, RHBDF2, ADAMTS9, SLC6A20, STXBP2, POU5F2, LDLR, HSD17B3, TIMELESS, MLKL, SAMSN1, NKX2-8, SLC26A6, CYP4F3, SLC22A5, COL8A2, TRIM59, RNF152, ZNF136, NANOS1, PLVAP, PLA2G5, SPON2, ZNF141, ZNF431, SLC16A3, EBI3, PZP, LRRC63, FCGBP, CRISPLD2, PLA2G4A, BAHCC1, ABI3BP, RGS1, PTPDC1, IRF5, CASP4, SCIN, HK2, PRAM1, BLNK, NID1, TAL1, SMIM1, ZNF497, CMKLR1, RASGEF1B, MS4A6A, TNFRSF4, TLR2, PILRA, LRCH3, CREB3L2, COL7A1, TCP11L2, LGR5, KNCN, RCC1, BCL6B, LRP2, TNFRSF13C, CEMIP, IQGAP2, ADCY7, IMPA2, FMOD, PTPRC, AP1S3, DNAJC22, AOAH, AURKC, AGAP4, ZGRF1, PCDHGA9, SNCAIP, HLA-DQB1, SYK, SVIL, TRIM38, GALNT12, ROBO2, NXNL2, CFLAR, CD93, PTPRH, E2F5, HYKK, LDLRAP1, SLC60A2, KANK4, NHSL2, LRRC37A3, CD86, PTGS2, TRPC4, MPHOSPH9, ARMC12, CXCL8, FKBP1C, TRIM58, STBD1, ATM, COL12A1, DNAH17, ATP11A, C2orf15, SERPINE1, ATP10B, RNASE2, NAV2, LILRB1, UPP2, ZNF547, ADAMTS14, OLFML3, HPDL, PNPLA3, ATP10A, SHROOM4, NSUN4, WDHD1, PTPN6, BHLHA15, PLD4, SIGLEC10, MICB, BIRC3, DFFB, IL4R, SIK1, LYPD8, MYO19, RELL1, CRACD, SPMIP4, HLA-DQA1, H3C6, TMC8, KEL, NEK10, ITIH2, CASP2, FRYL, TPBG, ZNF224, ITGA5, C19orf38, FTCD, TASL, RAB11FIP1, LCOR, PRRG4, ARHGAP45, CXCL11, HSPG2, KAZALD1, ZNF26, GJB5, ZNF557, PAQR9, THBD, CECR2, PLBD1, DEF6, LILRA4, PDIA5, CXCL1, GRIP1, SLC1A5, SYNE3, THSD4, ZNF234, IL18, CSF3R, PLAUR, SH3TC2, ART3, PARVG, CSF2RA, TLR7, CHAC2, SERPINA1, FGL2, STARD9, ARSF, STON1, FBN1, LYZ, NPHP3, ZNF611, FOLR2, ZNF451, ABCA9, CFB, RTTN, WNT10A, PCDHGA6, SUGCT, KRT81, HPGDS, MS4A7, NIBAN1, TRMT9B, KDELR3, PLK3

Column: mmc2.xlsx-Table_S11-Unnamed_28
Genes (21): CLDN2, PRLR, MFRP, KANK4, RELL1, PLBD1, F5, OTX2, SMIM1, CTAG2, CCDC33, C14orf180, ADGB, SCGB2A1, THEMIS, CXCL11, SPINK8, SERPINE1, NKX2-8, CXCL10, LRRD1

Column: mmc2.xlsx-Table_S13-Supplementary_Table_S13_D-S_vs_D_S_differential_expression_analysis_across_the_cell_types
Genes (797): ATAD2B, CT45A10, NFAT5, GRTP1, CYP11A1, SUCO, PABPC1L, C22orf31, POSTN, RIBC2, SLC25A35, MLKL, PCDHAC1, PIRT, RYR3, GBP3, MYL3, COL8A2, POLN, ERCC4, SPAG6, UBN2, OTOF, TRH, LRRC46, CLEC2B, STARD9, SCN9A, SV2C, ECSCR, ZNF234, DMAC2L, RAB20, PROCR, C11orf16, COL1A2, FOXJ1, RASGEF1B, CCDC175, WTIP, TMEM204, KIF20B, SMC6, ERG, CDH9, CT45A1, KCNK6, SYCE1, SASH3, IFI27, PARD3B, BLNK, CACNA1D, HYDIN, LMCD1, CATIP, PTPRB, NBPF9, SAMD4A, FYB1, CENPC, PRX, TNRC6C, TEX9, GYPC, NHLRC4, MAP3K19, BCL3, PCDHGA10, KIAA0040, TMEM190, YBX3, GPR4, POU5F2, RASSF9, OSMR, WWTR1, PIK3R3, ABI3, TIFA, ENTPD1, CEP350, AP1S3, LAT2, SCGB1D2, COL27A1, GLI3, CFAP100, KIAA2012, RASSF10, STOML3, NXNL1, C19orf33, NBPF11, FOXS1, SCT, LRRC39, SERPINA1, AMH, HEYL, EFCAB11, ZNF41, RGS1, THSD4, SERPINE1, C5orf63, HBG1, OMD, PLIN5, SGK2, RAD54L2, TMEM156, ZNF547, ARID3A, TLR2, CFAP91, EMCN, NEDD4L, ALG11, TUT7, CEP295, FAM227A, KANK2, SFMBT1, CARD11, CDHR4, IL18, ACSL5, ADGRL4, CYP4F3, FLACC1, MS4A4A, DRC12, ODAD4, NBPF10, NID1, RNPC3, SMC4, RASAL3, PPP1R42, HSD17B3, SMAD6, IL20RA, LTBR, OAS2, CAVIN4, LRCH3, NME6, LILRB4, KCNJ16, CFAP300, MYOF, MAP7D3, VWA3B, CD36, ZNF318, AZGP1, CFB, TNFRSF6B, ANKRD62, BCL6B, ACSM5, DRC3, PKIB, CCDC60, CASP1, FAT3, DMRT2, LSMEM2, SMIM5, PARP14, AKR1C2, PMAIP1, CEP135, CPAMD8, NHEJ1, DLX5, PZP, AURKC, DHX35, LAIR1, NIBAN1, NPIPB3, SLC60A2, ITGA2, NBPF12, FABP4, NTN5, NCKAP5, SLC35A3, LILRA4, ZMYM5, ZDHHC11, TEP1, CCDC171, MRE11, ISY1-RAB43, UNC13D, PLCE1, ABCC4, EBF1, TCEA3, DLL4, CCDC110, ERLN, OTUD6B, FPR1, ITIH5, MAP1LC3B2, CCDC15, PALM2AKAP2, LILRB1, MYOZ1, TLR10, IL32, VWCE, C9orf50, PLA2G4A, SOCS3, ICAM1, CEP112, SMARCD1, B4GALT1, TTC29, TNFRSF1B, RIN3, NFATC1, CYTL1, EDN1, IKZF4, LAT, PCBD2, CEP57, FXYD3, CHAC2, DNAI1, PTPN6, ZNF559, ZBED6, CFI, KIF19, CLEC9A, MAFF, LSP1, FAM178B, AGBL2, PARP9, RSPH10B, LMOD1, PIEZO2, OFD1, GGT5, APOBEC3C, FBXO22, TYMP, CNTLN, ULK4, TAS2R4, SLC4A11, ANXA1, CSF2RA, ZNF483, CFLAR, ZNF430, PHF3, CENPL, NGFR, PRRX1, CCDC121, KMT2A, HLA-DOA, RBPMS2, KATNAL2, LYZ, JMJD7, CIP2A, IRX1, MYOT, MS4A7, RGS8, FXYD4, LHFPL5, TRIM38, ZNF763, RGS6, SH2D4A, CMTM7, CFAP299, LYPD8, FOXC1, SPHK1, SAMD5, HK2, ITPRIP, IGFLR1, GON4L, PALMD, CFAP44, KEL, TIPE2, RO60, ODAD1, CFAP107, RNASE2, PARVG, DZIP1L, CCDC66, ST6GALNAC1, SLN, SOX6, C6orf118, FER, ZNF891, NEK5, RIBC1, THEMIS, XKR6, POLR3G, ZNF497, OCA2, NEXN, FAM167B, LRRC70, CCL19, MS4A6A, CD93, LRAT, NFKBID, SLC1A5, SLC27A6, RRP8, RGL3, SLC35E3, RPGR, MUC20, ADORA2A, EBLN2, NAA16, SLPI, ORAI3, DMKN, PKN2, MEF2B, CRYBB2, CIBAR2, CCDC81, FAM81B, FCGR2A, PTAFR, SYK, TCP11L2, CCDC180, TRDN, ALOX5, TTLL9, CHI3L2, SLC15A3, KDR, HARBI1, CLMN, GPNMB, THAP6, LRRC74B, CCL5, LRRC63, IFI30, ZSCAN30, SP100, KIF26B, CCL3, CNKSR3, WDR49, ZMYND10, SELL, PCDHGA11, GPATCH2, PDE11A, LRRC32, DYNLRB2, CALCRL, APOBR, BRWD3, SOX11, DDX60, TASL, SHROOM4, ZCCHC9, PGAM4, KANK4, CIMIP1, CCDC102B, LDLRAP1, BRCA1, DDB2, FCHO2, CCDC142, PLAUR, ZBTB3, ST6GALNAC2, BARD1, ZNF551, GPAT2, WBP2NL, MYO5C, GALNT6, MAP3K8, C7, S100A8, ATM, NPIPB6, CECR2, ITIH4, VWA3A, TLCD2, THUMPD2, GBP1, PRKX, SYTL1, MSI2, NBPF8, CRAMP1, COBLL1, CFAP144, MEX3A, NFASC, TBXAS1, GRAP, ABCA9, ZFHX3, NKG7, TSPAN18, ADM, FCGBP, PTPRC, FOXF1, KIF27, RAD51AP1, IRX3, TNC, VSIG4, ZMYND15, CCDC144A, PROCA1, TYRP1, ALDH1A2, C3AR1, IGSF6, ARID5A, KLK5, RAB27A, ELF1, WDR38, CDA, HSPA6, CEP164, DISC1, IP6K3, ZNF737, TLR7, ANKRD49, SLC35G5, SGO2, FKBP1C, CFAP77, WDHD1, RNF122, UNC5D, ZNF383, CNGA4, SYCE3, FGF18, CREB3L4, ITPR2, FCGR1A, SYCP2, STAC3, NCKAP1L, ADGB, LRRC1, PPP1R13L, HMSD, TEKT1, CFAP45, MR1, COL8A1, AMT, STON1, CCL2, SERTAD3, CLCN2, KIF16B, NKX2-8, PLEKHH2, MRAP, CCDC122, PRAM1, TAL1, DNAAF3, POLK, KIF6, CD84, TNFRSF12A, C7orf57, HEY2, GATA2, AGO3, GK5, RNASE4, RDH5, CYTH4, NEK8, ARID2, TOX3, STC2, ANKRD30B, SERPINH1, PGM5, TEKTIP1, TSPAN8, MC4R, CAV1, CHD1, SPAG17, ARSI, ARHGAP45, AK9, CLEC4A, TUBA4B, PRR11, SLC24A1, CCDC78, TMEM132E, TCF7L2, PCDHA13, CTNNA3, CTSS, NEDD9, AOC3, TMC4, CMKLR1, MAPK13, ZNF714, CCDC39, CASQ2, CD109, LRRC71, WWC2, MROH7, CFAP65, CRIP1, SLC16A3, DNAH12, PEDS1-UBE2V1, DLEC1, NEK3, MALL, ZNF26, CFH, CFAP43, FGL2, LRRIQ1, ARSJ, HMX1, POP1, BTBD16, ARMC3, MIER1, APOL1, ANGPT2, NRDE2, SERPINA3, C1orf162, SYNE3, SASS6, TNFRSF10D, ROBO4, ATAD3C, SEMA3F, CASTOR2, TEAD3, ADAP2, DNAJC22, FES, PDLIM2, ABI2, DTHD1, NUTM2E, IBSP, CXCL10, NICN1, CEMIP, SH3TC2, AOAH, KCNE4, TBX2, TEKT4, TTC34, ATP10B, RUFY4, METTL25, H1-4, CASP4, FLT3LG, LCP1, LRRC17, C22orf15, CFAP70, MITF, FGR, TEAD2, ALMS1, METTL16, RBPMS, CFAP73, EPCIP, SYTL3, PDIA5, CCDC17, MPHOSPH9, MATN3, CHD7, HTR1F, ZNF35, KIAA1328, LDLRAD2, FHAD1, SPATS1, ECM2, CCNL1, ZCWPW1, BMP6, C5AR1, VCAM1, CLIC3, RDH12, HOGA1, DPY19L3, SULT1A3, CCDC170, PTH2R, C2CD4B, ITGA5, SACS, BTN2A2, PINLYP, DNAAF6, CSKMT, CNTRL, CD86, NPHP3, SMPX, IQGAP2, CCDC146, SLC43A1, DCLK3, MRGPRF, TRIM74, S1PR2, DSP, STH, NCF2, TRMT10A, C10orf105, IRF6, FAM111A, DRC7, CFAP157, SLC52A3, XAF1, ADRB2, TMEM106A, LOXL3, CCDC30, LLGL2, ARL13B, SAPCD1, CAV2, MXD1, WRN, KMT2C, CMYA5, POU2F2, SNRK, FERMT3, ACAP1, ATP2A3, DAPK2, ZNF223, HPGDS, NFKB2, CCDC191, TCHP, NOSTRIN, SKAP1, PSTPIP1, BAZ1A, SRARP, TNFRSF11B, SVIL, ZGRF1, DNAJB13, DNAI3, ZNF132, CFAP53, OR2W3, PLK3, STK3, CPLANE1, ZNF493, PGF, SLC47A2, GJB5, RAI14, NXPH2, FSIP1, PNPLA3, OPRK1, ARHGAP30, FHL5, GIMAP1, GNLY, HAVCR2, LGALS9, SMC5, P3H2, NCF1, EBI3, ABI3BP, MCM5, HSPB7, MKRN3, GIPR, SLC49A3, REST, ADAMTS14, H2BC11, C1orf87, PTGDR2, IL6R, SPESP1, ANG, PBRM1, CD68, KIN, ZNF563, PLK5, DNAI2, NPY2R, FXYD5, UACA, FAM216B, GPR183, ENOSF1, NXNL2, KIF25, LAMA2, ADAMTS18, NPHP1, NPIPB11, STARD8, SP110, MORC4, PTPRCAP, TIMELESS, VCAN, RNF213, NFATC2, CARD16, SDR42E2, NBPF20, PTPRH, CIMAP1B, WDR93, PLEKHA4, SLC38A11, OTOS, HOATZ, CIMIP2B, GALNT4, ACP7, CCDC18, BCL2L12, PRRG4, SAP25, CALB1, SCIN, GBP2, H2AC20, SAMSN1, GLIPR1L2, STC1, TRIM39-RPP21, SDIM1, HLA-DQA1, RHBDF2, PTGES3L-AARSD1, MMP2
